Source: Rummagene, which extracts columns of genes from supplementary tables. Genes are given as human symbols even where the study used another organism, and not in the table's order.

Genes (44): BUD31, PPIE, RPA3, RAD50, MBD4, MRE11, RPL14, PCNA, LSM3, TRA2B, LSM4, SBDS, CENPS, PRKDC, RBMX, PPIH, DHX15, RFC1, SNRPD2, SUMO2, DDX5, SRSF7, SAP18, SRSF3, RBP2, XRCC1, U2AF2, CENPX, NUTF2, SF3A1, POLR2C, HMGB1, MDN1, POLE3, ISY1, ALYREF, NEIL1, RAN, RAD51C, RBM25, XPO1, SRRM1, XAB2, FANCI
Column: 12864_2018_4823_MOESM9_ESM.xls-Sheet1-Unnamed_2
Caption: gene expression were detected only in sperm proteins instead of the seminal plasma proteins [2**9**]  Table S9. Subcellular location of down-regulated DEPs assigned to the process of “Replication and repair”, “Translation” and “Transcription”. (XLS 35 kb)

Paper: PMC5987661
